Paper: PMC12379553
Gene lists read by software from the paper's tables and supplementary files (Rummagene). Names were converted to human gene symbols, whatever the organism studied; row order is not kept.

Column: JCMM-29-e70813.nxml-TABLE_1-Gene; JCMM-29-e70813.nxml-TABLE_2-Gene
Genes (6): GLI1, GLI2, GLI3, PTCH1, SMO, SUFU
